Paper: PMC9205089
Source: Rummagene, which extracts columns of genes from supplementary tables. Genes are given as human symbols even where the study used another organism, and not in the table's order.

Column: 12920_2022_1264_MOESM12_ESM.xlsx-all_integration_sites_normal-Genes
Caption: (Additional file 11: Table S10, which corresponds to 164 unique integration sites (Additional file **12**)  Additional file 12: Table S11. All unique integration sites. HBV integrations are merged if their position is within 20 bp. They are totally 164 unique HBV integrations for single cells from tumor and 13 unique HBV integrations for bulk tissue from normal. The gene annotation is provided by running ANNOVAR
Genes (7): CACNA1C, CAMK2G, CSMD2, ERBB4, GRAPL, KDM4C, SLC16A1
